Paper: PMC9184649
Gene lists read by software from the paper's tables and supplementary files (Rummagene). Names were converted to human gene symbols, whatever the organism studied; row order is not kept.

Column: 41467_2022_30954_MOESM4_ESM.xlsx-net_biodiversity_effect-sp2; 41467_2022_30954_MOESM4_ESM.xlsx-complementarity_effect-sp2; 41467_2022_30954_MOESM4_ESM.xlsx-selection_effect-sp2
Caption: species pairs did not significantly change CEs after the subsequent drought event (Supplementary Data **1**)  Supplementary Data 1
Genes (6): F2, GTF3A, HP, JUN, PRB1, TDO2
